Paper: PMC9288958
Gene lists read by software from the paper's tables and supplementary files (Rummagene). Names were converted to human gene symbols, whatever the organism studied; row order is not kept.

Column: 18_2022_Article_4466.nxml--Modulated_enzyme
Caption: a potent modulator of the activity of several enzymes involved in cellular metabolism (Table **1**)  Cytosolic and mitochondrial enzymes modulated by citratePFK1PKFBPasi1PFK2ACCPDHCSSDH
Genes (5): A4GALT, PFKM, CS, PDP1, PFKFB3
